Gene lists read by software from the paper's tables and supplementary files (Rummagene). Names were converted to human gene symbols, whatever the organism studied; row order is not kept.

Genes (15): ABAT, DGUOK, DNA2, FBXL4, MFN2, MGME1, MPV17, OPA1, POLG, POLG2, RNASEH1, RRM2B, SUCLA2, SUCLG1, TK2
Column: v1.xml-Table_1-Gene

Paper: PMC5055853
